Paper: PMC11399389
Source: Rummagene, which extracts columns of genes from supplementary tables. Genes are given as human symbols even where the study used another organism, and not in the table's order.

Column: 41598_2024_72578_MOESM1_ESM.pdf-0-Gene_Symbol
Genes (38): CD24, CDH3, CEACAM5, CLDN3, COL10A1, COL11A1, COL1A1, COL1A2, COL3A1, CP, CXCL13, DSP, EEF1A2, GDF15, GOLM1, GREM1, HMGB3, IGF2BP3, IGFBP3, KRT15, MDK, MMP1, MMP12, NME1, PAICS, PCLAF, PHLDA2, PLOD2, PLPP2, RRM2, S100A2, S100P, SPINK1, SPP1, SULF1, THBS2, TOP2A, TOX3

Column: 41598_2024_72578_MOESM1_ESM.pdf-1-NUSAP1
Genes (43): ABCC3, AGR2, AHNAK2, ASPM, BIRC5, BUB1B, CDC20, CDK1, CEP55, COL5A2, CXCL14, DLGAP5, ECT2, ENO1, GALNT7, INAVA, JPT1, KDELR2, KDELR3, LGR4, LGSN, MAD2L1, MELK, MMP11, MMP9, NEK2, NMU, NQO1, PBK, PFKP, PLAU, PMAIP1, POSTN, PRC1, SLC7A11, STEAP1, TFPI2, TMPRSS4, TNFRSF21, TYMS, UBE2C, VCAN, ZWINT

Column: 41598_2024_72578_MOESM1_ESM.pdf-2-NET1
Genes (43): AURKA, BZW2, CCNB1, CCNB2, CDKN3, CENPF, COL5A1, COMP, CRABP2, DNAJC12, DSG2, EPCAM, FAP, FHL2, FKBP11, GAPDH, GFPT1, GINS1, GPR87, H2BC5, HMGA1, KPNA2, KRT19, LCN2, MAGEA6, MCM4, MIF, MMP7, MTHFD2, MUC4, PCP4, PDIA4, PLA2G4A, PPP1R14B, SCG5, SLC7A5, SOX4, SPAG4, SRD5A1, TIMP1, TNC, TPBG, TPX2

Column: 41598_2024_72578_MOESM1_ESM.pdf-3-MARCKSL1
Genes (43): ADAM28, AKR1B10, BUB1, CDH1, CDKN2A, CEACAM1, CHI3L1, CKS1B, COCH, CYP24A1, EFNA4, ELF3, EZH2, F2RL1, GCLC, GCNT3, GMNN, HMMR, HS3ST1, HSPD1, KCNN4, KIF11, KRT8, LAPTM4B, MUC16, MUC5B, NDC80, PAEP, PAFAH1B3, PPAT, PTTG1, QPCT, RCC1, RFC4, RGS17, SFN, SORD, SRPX2, ST14, STK39, TCN1, TRIM2, TTK

Column: 41598_2024_72578_MOESM1_ESM.pdf-4-KIF2C
Genes (43): AKAP12, ANP32E, APOBEC3B, APOLD1, ARHGEF6, ATF3, BASP1, CCDC68, CCN2, CHI3L2, CPD, CSF3R, CST1, EML1, ERO1A, F8, FANCI, FEN1, GIMAP4, GPI, HCAR3, HYAL2, KAT2B, KAZN, KIF14, LMO7, LSR, MCM2, NRN1, PAIP1, PDE2A, PERP, PLAGL1, PRKCH, PTPRM, S100A8, SHMT2, SLC15A2, SMPDL3B, SRPK1, TMPRSS11E, TTN, WFDC2

Column: 41598_2024_72578_MOESM1_ESM.pdf-5-RUNX1T1
Genes (43): ABCG1, ACACB, ADGRG6, AKT3, ALDH2, ALOX5, CAVIN1, CNN1, COL4A5, CYRIA, DIXDC1, DKK2, DMBT1, DST, EPB41L2, FCER1A, FERMT2, FGFR2, FMO3, FOXF2, ITIH5, KCTD12, MAL, MAOB, MNDA, NOTCH4, PHACTR2, PNPLA6, PPBP, PPP1R3C, PROS1, PTN, RCAN1, RETREG1, RGS5, RTN1, SELENOP, SOX17, TCEAL2, TCF4, TSPAN12, ZFP36, ZNF423

Column: 41598_2024_72578_MOESM1_ESM.pdf-6-RETN
Genes (42): ADCY9, AK1, C1QA, C1QB, C5AR1, CAPN3, CCN5, DKK3, DUSP1, FHL5, FOS, GADD45B, GGTLC1, GHR, GPRC5A, HPCAL1, ID3, IL33R, LAMA4, LMOD1, MGP, MS4A4A, NCF2, NEDD9, NPR3, PIK3R1, PODXL, PPP1R15A, RECK, REEP1, RRAS, SCEL, SH3BP5, SNRK, SNX1, STOM, SVEP1, TAL1, TNFSF10, TRPV2, TYROBP, ZEB2

Column: 41598_2024_72578_MOESM1_ESM.pdf-7-PRELP
Genes (43): ACP5, C1orf115, CADM1, CDKN1C, COL13A1, COLEC12, CX3CR1, DPEP2, DPT, EFNB2, ETV1, FGFR4, FGR, FLI1, GATA2, GMFG, HEY1, HLA-E, ID1, KCNJ15, KL, LMCD1, LRRC32, LTBP4, MACF1, NEBL, NPR1, NRGN, OGN, OLFML1, PCDH17, PCYOX1, RASL12, S100A4, SASH1, SECISBP2L, SESN1, SORBS1, STARD13, SYNC, SYNM, TACC1, TGFBR2

Column: 41598_2024_72578_MOESM1_ESM.pdf-8-LINC00312
Genes (43): AGTR2, AHNAK, ALOX5AP, BMP2, CRTAC1, CRYAB, CTNNAL1, CXCL12, CXCL2, CXCL3, DCN, EDN1, ENG, ENTREP1, ETS2, FBLN1, FBP1, GAS6, GDF10, HIGD1B, HLF, HSPB8, HYAL1, KANK2, LDLR, LRRC36, MME, MSR1, MYLK, NEDD4L, PALMD, PDK4, PLLP, PLSCR4, S1PR1, SEMA6A, SOCS2, SPTBN1, TBX3, WASF3, WFDC1, WFS1, ZBED2

Column: 41598_2024_72578_MOESM1_ESM.pdf-9-A2M
Genes (43): ADARB1, ADGRF5, AGTR1, ARHGAP6, C1orf116, CAMK2N1, CAT, CDO1, COX7A1, CPA3, DACH1, DES, DNASE1L3, DPYSL2, ERG, FEZ1, FLRT3, FOLR1, FXYD6, HBEGF, HOXA5, ICAM2, IL7R, ITGA8, KLF9, LYVE1, MAOA, MYH10, MYL9, NTRK2, P2RY14, P3H2, PAPSS2, PDLIM2, PIP5K1B, PLPP3, PTGER4, PTPRB, RAI2, SEMA5A, STXBP6, TIMP3, TMEM204

Column: 41598_2024_72578_MOESM1_ESM.pdf-10-SEMA3G
Genes (43): ADAMTS1, ADAMTS8, ADAMTSL3, ADRB2, ALDH1A1, ANGPT1, ANXA3, AQP1, BCHE, C14orf132, C4BPA, CA2, CALCRL, CD52, CLU, COL4A3, EFEMP1, FABP5, FBLN5, FRY, FXYD1, HEG1, JAM2, KCNK3, LHFPL6, LIMS2, LMO2, MYH11, NDNF, OLR1, PCOLCE2, PID1, PTGDS, QKI, RAMP2, RASIP1, RBP4, SLC6A4, SLCO2A1, SPARCL1, TMEM47, TPSAB1, VSIG4

Column: 41598_2024_72578_MOESM1_ESM.pdf-11-TBX2
Genes (43): ACADL, AOC3, C7, CD93, CLDN5, CLIC3, CPB2, DOCK4, EMCN, EPAS1, GATA6, GIMAP6, GNG11, GPC3, GRK5, HPGD, ID4, IL33, ITM2A, JCAD, KLF2, KLF4, LDB2, LIMCH1, LRRN3, MRC1, PDZD2, PECAM1, RAMP3, SELENBP1, SFTPB, SLC1A1, SLIT2, SLPI, SMAD6, SRPX, THBD, TIE1, TMT1A, TNS1, TPPP3, TSPAN7, VWF

Column: 41598_2024_72578_MOESM1_ESM.pdf-12-FOSB
Genes (43): ABCA3, ABCA8, ANOS1, AQP4, CA4, CACNA2D2, CAV2, CAVIN2, CD36, CDH5, CFD, CHRDL1, CLIC5, DLC1, DUOX1, EDNRB, EMP2, FCN3, FHL1, FMO2, FOXF1, GPM6A, GPM6B, GPX3, HBB, HSD17B6, LAMP3, LPL, MARCO, MFAP4, MT1M, PGC, PLA2G1B, SFTPD, SLC39A8, SOSTDC1, SPOCK2, TCF21, TEK, TGFBR3, UPK3B, VIPR1, ZBTB16

Column: 41598_2024_72578_MOESM1_ESM.pdf-13-CAV1
Genes (11): ADH1B, AGER, CLDN18, CYP4B1, FABP4, FAM107A, SCGB1A1, SFTPC, TMEM100, TNNC1, WIF1
